Source: Rummagene, which extracts columns of genes from supplementary tables. Genes are given as human symbols even where the study used another organism, and not in the table's order.

Genes (5): AGT, FBN2, FLVCR2, GCA, UGT8
Column: kjim-13-2-110-7.pdf-0-Unnamed_0

Genes (5): AGA, ATM, GCA, SERPINA1, TGM2
Column: kjim-13-2-110-7.pdf-0-Unnamed_1

Genes (6): AGA, AGT, FBN2, GLS, QPCT, UGT8
Column: kjim-13-2-110-7.pdf-0-Unnamed_2

Paper: PMC4531944
